Paper: PMC5342490
Gene lists read by software from the paper's tables and supplementary files (Rummagene). Names were converted to human gene symbols, whatever the organism studied; row order is not kept.

Column: oncotarget-07-69450-s002.xlsx-Supplementary_Table_2-Unnamed_1
Caption: fusions were identified using RT-PCR and direct sequencing (Summarized in Supplemental Figure S1 and **Supplemental Table S1**)
Genes (15): APC ATM EGFR FBXW7 FLT3 GNAS KDR KRAS MET MLH1 NRAS PIK3CA RB1 STK11 TP53
